Paper: PMC11956999
Gene lists read by software from the paper's tables and supplementary files (Rummagene). Names were converted to human gene symbols, whatever the organism studied; row order is not kept.

Column: media-3.csv--gene
Genes (1858): FMNL1, ATP5F1C, BIN2, STAG2, ZNFX1, CCDC59, HDHD5, IP6K2, DNM2, TMUB1, AZIN1, NCKAP1L, PELO, CEBPG, ZNF580, SLIRP, ACBD3, AKT3, SRP68, NDFIP1, YJU2B, YBX3, SPOCK2, CMIP, ZEB1, MAP3K2, CKLF, RAC1, CCL5, BTAF1, FYTTD1, R3HDM1, PAIP1, COPB1, UBL5, TRIM33, RNF145, JUND, NECAP1, TBC1D22A, TSPAN14, IER3, CLK3, ERCC5, ATF2, SNRPA1, RFTN1, LTN1, PRPF40A, SET, SOX4, TRAF3, IL4R, KANSL1, GNG5, MED15, STOM, KPNA4, MPLKIP, MOB3A, ZNF267, KHDRBS1, CSNK1D, RNF181, DUS1L, ATP11B, IL18RAP, ZNF585A, CHORDC1, CHMP2B, NFKB2, GBP5, COTL1, ACAA1, JMJD6, ADPRS, NOG, PHF12, NBDY, CDKN1A, AP3S1, PLEK, TUBB4B, XRN1, KLRG1, DYNLT1, NHP2, ODF2L, PCMTD2, PRPSAP2, RAD23A, BRD7, NONO, PREX1, CNN2, PPP1R2, CFAP36, DPF2, RPS11, CD3G, H2AC18, STK16, SMC3, CD82, LYPD3, USP39, SRSF9, GUK1, SCML4, TUBA4A, AEBP2, NDUFB4, MT-ND1, COPA, USP25, PRF1, CEP85L, HNRNPD, SMAD4, GZMK, DHRS13, RCAN3, HMGB2, SF3B2, TGFBR2, MYC, SAP30, BET1, GNA13, FOXO1, CACYBP, GLS, IKBIP, LRP10, RNF126, AMPD2, PRDM1, NDUFA6, ABCC1, COPB2, TMEM35B, PPIG, GATAD2B, ZNRD2, VAPA, ANKRD37, PDE3B, ZZZ3, SCAMP3, SNX9, SETD2, SLC2A1, MARCKSL1, XPO6, ZNF394, HOPX, TPP1, CCM2, INSIG2, MPI, MIMS1, IRF2, PNN, NFKB1, CTSB, LRRC8D, ACADVL, NPRL2, BAG1, CCDC57, RIN3, MALT1, SEC23B, RAB14, NCOA3, CLEC2D, SP3, LSM12, CDV3, ORAI1, UBQLN1, DLST, SOCS1, VPS35, STUB1, REST, GRAMD1A, DNTTIP2, PFKP, DUSP10, IQGAP2, TNRC6C, PFKFB3, MEF2A, DR1, NELFCD, MSN, NEDD1, OTUD5, CDK17, LGALS3, H2AC19, POM121C, OSBPL9, TFG, RASA2, MED8, CNIH4, SCFD1, NMT1, OGFR, ABTB1, AGO2, SERPINB9, MTF2, PDE4D, EIF3I, MXI1, SCOC, IDH2, PRR7, ADRB2, POLD4, PELI1, NSMF, HNRNPL, TRABD, GABARAPL1, AQP3, SUPT6H, SEC31A, CSNK1G2, CREB3, CCNY, RNF139, PMEPA1, RAB3GAP1, ZFC3H1, HCST, ITM2C, TMEM183A, SNRNP200, NSMCE3, SEC14L1, CCL4, TXNL4A, WDR26, TMEM50A, NRDC, CCDC186, ZNF148, FAM241A, MAP7D1, AP1M1, ITPRIP, RBM4, PCM1, KDM7A, AGFG1, VPS4A, DUSP11, SCML1, BRD4, GADD45B, CLPX, TUT4, NLRP1, FAM107B, KPNA1, EIF4A1, ENO2, TECR, ARLN, EEIG1, TMEM259, DDX24, XAB2, EGLN2, MRPL39, IRF1, SC5D, NDUFB7, LUC7L, RBX1, CDR2, P2RY10, GPR174, GZMA, CARD16, HSF1, SLC35E1, PITPNC1, PPP4R3A, PITHD1, KLF13, TAF15, SMNDC1, METTL9, SLC3A2, ZNF410, CDK16, ANKZF1, DLD, RNF2, TMEM230, CEBPD, ZNF22, CARD19, CSNK2B, MSL3, SAMD3, VPS26A, MT-ND5, LOC114841035, GRINA, ADPGK, ATP6V0C, RBM22, MLLT3, NAP1L4, UBE2V2, SFSWAP, CDKN2D, PIK3IP1, RALA, BUD31, PGGHG, TMEM63A, PIP4P1, PPP2R2D, STAG1, ASXL1, PATL1, PBRM1, SMU1, FKBP11, RAP1B, SENP7, UPP1, MKRN1, CAMLG, TRAF4, ARL4A, RIOK3, RANBP2, TSSC4, TMEM248, OXNAD1, TMEM38B, C5orf15, TRAPPC4, PLEKHO1, FAF1, DNAJC4, PAIP2, EVI2B, GSK3A, EMB, FKBP8, CDC73, PCBP2, NDUFS2, USP3, RBMS1, COPS4, KDM2A, NRBP1, NGLY1, PPIL3, PHF20L1, MIDN, STAM, DENR, FASTKD4, GNPAT, VAPB, ASCC1, MKNK2, TMEM70, CCDC107, HPCAL1, HBS1L, RANBP9, ATP5MC1, LRRC8C, CLEC2B, H2AJ, EIF5, ATP8A1, EMC8, BCKDK, TMEM179B, GNA15, SUSD3, FBRS, TRNAU1AP, CEP170, PBDC1, PCGF5, SMARCA2, NCR3, NMD3, DDX56, PFKL, KLF3, EIF4G1, CCDC47, CHD1, NASP, KMT2A, PAXBP1, BAG3, COPS9, EVL, PPIL4, DDIT3, CNST, LRRFIP1, STIM2, MYL12A, SLC25A5, RHOC, RAB21, ACTR1A, UBE2A, VSIR, EPB41, PHLDA1, PIM3, EMC9, JMJD1C, OGA, TFAM, UBASH3A, OXSR1, IRAG2, DCP2, KLHDC3, PSME4, ZBTB7A, TMEM123, PPP2R1A, GNB2, PPP1CB, WSB1, STK17B, SATB1, SAP30BP, COMMD5, TMBIM1, CTDSPL2, XRCC6, MOB4, MTMR6, PTEN, NUDT4, HILPDA, IMMT, CCDC88C, PEX3, EIF4E, BLOC1S1, GMPS, MARCHF5, PTGER2, NKAP, BEST1, ATF4, IST1, PSMC2, PGAM1, SLC35H1, CREBRF, MED30, SHMT2, DNPH1, METTL5, ASB8, PGRMC2, DEDD, USP15, ARID4A, TSR2, GRAP, CARHSP1, KCNAB2, LPXN, PSME1, MED17, TSPYL2, WIPF1, RNF216, MAZ, KLHL24, TSPO, STK10, UBN1, EZR, SUB1, KIF22, DUSP2, ATAD2B, SLC7A6OS, FZR1, CST7, CS, GADD45GIP1, SINHCAF, IGFBP2, KMT2E, KIF2A, GPBP1, STK24, CSNK1A1, DNAJA2, IL21R, TOM1, RALBP1, NUP54, HPRT1, WASHC4, MAX, CBX4, VAMP7, MARS1, ITSN2, MVD, BCKDHA, TUT7, GID8, HDGF, S1PR1, ZNF331, RSRC2, SETD5, PLEKHF1, ILF2, SIRPG, USP37, ZNF326, PRKAR1A, EIF3B, SIPA1, HACL1, RNF187, RING1, KDM5B, ARMH1, HIF1A, SF3A2, TM9SF3, SMIM29, SELL, FDFT1, SNAPC1, CRTC3, PSMA7, TIPRL, GOLGB1, TNKS2, CSDE1, APMAP, ITPKB, KMT2C, TNIP2, RIF1, VGLL4, PLEKHA2, ARID5A, NOC2L, QKI, NSD3, SSBP4, MORF4L2, SPN, BNIP3L, INSIG1, SH3GLB1, CDC42EP3, ARRB2, YIPF4, ARCN1, TCP11L2, FYN, H2AZ2, RHBDD2, TOB1, ITK, FOXK1, LNPK, PSMA3, ABHD17A, COX19, PRKACB, CAND1, TAF1D, C12orf75, YY1, NDE1, ARL4C, RETREG1, PLEKHM2, LEF1, MAP2K3, SMARCD2, R3HDM4, SPAG9, CSNK1G3, MTERF4, SDHAF3, ZFR, CMC1, RRP1B, KLF6, SEMA4D, TPI1, CD3E, REEP3, SLC43A3, UQCR11, PTBP3, IL23A, SYNJ2, HSD17B8, TAP1, SEPHS2, TESPA1, YTHDF2, CORO1A, LZTFL1, PLCG1, DCAF15, MBP, CLPP, UBA1, AHNAK, ATG4B, RHOH, MATK, TXNDC9, AIF1, FAM13A, RCOR1, DDAH2, ZDBF2, RNF5, ZNF524, DCTN4, SYPL1, RTRAF, HSPB1, NDUFA13, LDHA, SUN1, RP9, SLC71A1, NUP50, SMARCC1, ARAP2, FRYL, REPS1, FAM32A, JUN, DDX42, NDUFS4, MPHOSPH10, NELL2, NR1D2, SPRY1, SUDS3, ZBTB25, SOCS3, RIOK1, RTCB, ODC1, STAT6, TCERG1, NANS, MAP3K8, ZNF430, GARS1, ARID5B, MARCHF9, NFKBIA, PPP3CC, SGTB, SQSTM1, DEAF1, SLC36A4, ICOS, GNPDA1, BAG6, YIPF5, REL, TTC17, UBE2R2, CSK, OXR1, ZBTB1, NUDT22, MTHFD2, DGKA, VPS26B, HOOK2, GBP2, COPG1, VDAC1, CASP4, YTHDF1, TMEM134, MTFP1, PDCL3, MAP2K4, ERGIC1, DGKZ, PIP4K2A, MEF2D, MACO1, POLR2L, NUBP2, SAFB2, CRLF3, TXNL1, RFC1, ZFAND2B, HDLBP, DCAF11, PHLDB3, EEA1, RAB5A, RDH11, BTG3, DDRGK1, STX6, ZC3H7A, RANGAP1, PDLIM2, PLEKHA3, SPTAN1, PFDN4, TAGAP, CREBZF, NPAT, NUMA1, ATXN7, LBH, GNB1, VAMP4, ARHGEF7, RBM38, ZNF581, PPP1R15A, CCNG2, LNPEP, OPTN, RRAGD, TRAF1, ABCF1, CD247, TIAL1, ARIH1, CD44, BACH2, FLNA, HNRNPU, TRIM27, EHMT1, TIMM23, GRSF1, TRAT1, TOR1AIP1, PPP6R1, RBBP6, BHLHE40, SNX3, TERF2IP, PGK1, ARMCX3, NOA1, PSMD10, TNFRSF1B, DCXR, PTGES3, PLEKHF2, EPRS1, ALYREF, CHD6, ZNF830, ISCA2, MBD1, ID2, DDX41, DYNLRB1, PMPCB, STAT3, MLX, PSMD13, ETV6, CDK13, CENPT, GTPBP6, RNF168, CIRSR, ERO1A, SH3GL1, CYSTM1, C1orf35, IRF2BP2, UNC119, LYAR, WIPI2, NDUFB2, ZFAND3, MT-ATP8, LSM14A, TBL1XR1, TAFAZZIN, RAPGEF1, BIRC2, MRPL17, GZMM, U2AF1, PRDX6, PDXK, ING2, HSPA13, MTR, DOCK10, CCNG1, YAF2, SRRM2, VPS8, AASDHPPT, PABPN1, RPP30, SCYL1, CUL3, PPP1R7, FOSB, HMGXB4, EBAG9, NOP58, ZMYM2, BLCAP, SLC39A7, CD52, STAT5A, CNBP, JMY, HNRNPK, NDUFC2-KCTD14, POLR2H, COPS2, IL6ST, TRA2B, IER2, GET4, H2AC6, FAM110A, NAMPT, LAMTOR5, CIB1, EIF3M, OSBP, CCDC82, MRPL44, CD63, MPC2, PSMD2, IMP3, ASF1A, VDAC3, SMURF2, SLC39A8, SFXN1, SNRPG, ITGB2, UBE2D1, SYAP1, CCNT1, NDUFV2, EPN1, SMC4, DUSP8, UBAC2, GOPC, MRPS18B, DDIT4, BCL7C, MZT2B, TRIAP1, RNF149, XPC, ING4, NFE2L2, DEGS1, CEP350, MTCH1, SMIM26, SLC7A6, HNRNPF, TAPT1, RIC8A, PPTC7, RNMT, BRD1, KDM5A, TBC1D1, SART1, RBM26, RBM42, TKT, PIGH, PRRC2C, LRRN3, TSR3, CORO1B, MRPL22, IFNGR2, STAU1, DOK2, TPD52L2, CCDC66, TPGS1, MAST4, USP47, VDAC2, NCOA4, MT-ND3, ADK, NDEL1, IRF7, YPEL3, STIM1, RELB, CUL1, SIT1, PRKRA, POLM, SNX1, TTC7A, DCAF5, PDE4B, TACC3, LY9, FBXO42, KLRB1, CCDC174, MAPK1, ARL8A, FAM177A1, APBA3, ARPP19, AKAP17A, SEPTIN6, KAT6A, NARF, MAP4K2, GEM, OXA1L, UFSP2, KLHDC2, FGD3, RNF220, PIGC, PLEKHB2, CD96, CTCF, RNF10, PAICS, UBXN1, LSP1, JAK3, PPP2CA, PNRC1, ITGAE, SGF29, CTBP1, CEP57, WASF2, ZNF217, HIVEP2, ZSCAN18, SLBP, LRRC41, ZNF444, VCPKMT, FNBP1, TRAPPC10, UBE2S, EAPP, DBP, GRAP2, FOS, TBL1X, FRG1, CYTIP, UBXN4, RSL1D1, ANP32B, GPR18, VHL, MMADHC, BNIP3, PTOV1, PUM2, ZNF706, THAP11, PLAA, RABEP1, SEPTIN9, MIER1, THUMPD3, CNOT9, S100A11, AFF4, UQCRFS1, CASP1, CEP95, NFKBIL1, UBE2B, UBE2J1, LGALS8, PAFAH1B1, MRPS2, CYTH1, SP140L, PACS1, CUTC, MYO9B, MCUB, TRPM7, BORCS6, SAT2, EML4, UBE2I, MAP2K2, PSMC1, CHIC2, SSBP2, CHMP7, CD27, NUDCD2, GNLY, ZNF831, CCSER2, ZFPM1, PDCD2L, URI1, S1PR4, DNAJC21, SEC14L2, PIH1D1, ARID4B, MRGBP, CTSA, CDC42, PDXDC1, PSMA1, FTSJ1, CSGALNACT2, SLC2A3, ZNF770, PPP2R2A, KLRD1, BEX4, UQCRC2, SETX, GPR132, PSMB5, SLC50A1, DNAJB2, HDAC3, GSTP1, CCR4, PDXP, CD6, EIF1B, PPP1R14B, DYM, FGFR1OP2, FOXP1, ADA, PLEKHA1, PHF10, SPPL3, LYST, PER1, H1-2, MKLN1, ZNHIT3, RAB29, UBALD2, TTC19, DDT, SIN3A, RASGRP1, LIX1L, PSMC4, SLC38A2, KDELR1, SMG1, ITM2A, IL16, TOX4, ALDOA, GOLT1B, C1orf52, BAZ1A, HYCC2, PSIP1, HGS, AKIRIN1, SLX9, ANXA2, SAMTOR, ALKBH5, SREK1, SCAF4, CTBS, LIME1, NUDT21, SSR3, XPNPEP1, PSMB10, TNIP1, GRB2, STK17A, OTUD4, UBA3, CEBPB, CD5, PTPRCAP, BEX2, SLC35B1, RUNX3, TMEM156, ZC3HAV1, THRAP3, STK4, DCK, CCNI, SRPK2, GNL1, MYH9, WASHC3, COA1, GRK5, NAP1L1, UBA5, SERINC5, EIF4EBP3, AKAP8L, CD55, TRIP12, RPS6KA3, SMAP2, ZMYM5, RANGRF, ZCRB1, ISG15, WNK1, TIFA, SECISBP2L, MAPK14, CBLL1, NCK1, ILK, TMEM11, PKIA, KCTD20, PANK2, CISD3, RPS10-NUDT3, PFDN2, LAPTM4A, WDR54, LST1, ATP5F1B, GTPBP8, ORMDL3, COA6, HEBP2, EMD, ZNF292, EIF3E, PRPF8, LAMTOR3, UBL7, THAP4, CAST, ANKRD12, ISCU, HNRNPC, KIF5B, ELF1, THEMIS, FIP1L1, RPS19BP1, ARID2, YES1, MFF, DYNC1H1, PIK3R1, PMAIP1, CD7, LACTB, PDE7A, HMCES, RALGDS, VEZF1, IL17RA, CWC22, GPI, GPCPD1, RMP64, CRBN, GINM1, PTDSS1, ZKSCAN1, TUBB, CGGBP1, SLK, NT5C3A, PPP1R12A, SERINC3, H1-3, IL32, SGK1, PIK3CD, H1-4, CDC37L1, KMT5C, LFNG, PSMD11, CHD7, MCM6, ARF6, ENO1, NAA50, ARRDC2, PSME2, UPF3B, APOBEC3G, YWHAQ, SPOP, PPP4R2, RAF1, USP33, PDCD7, PLAAT4, LEPROTL1, RCOR3, ANTKMT, TAF10, WRNIP1, ZNF451, CNOT8, UBE2D2, ZNF639, FOXJ3, ARL8B, CAPRIN1, PAPOLA, ADD1, ARHGAP9, GRK2, MALSU1, NUCB2, CAPZA2, SF3B3, PASK, MICOS13, PRKRIP1, GADD45G, GLIPR2, GPX4, RSBN1, FNBP4, COPS3, MYO1F, RAB1A, TLE5, BCL10, PRMT1, ITGB1BP1, RNF113A, SYTL1, BFAR, INPP4A, UBE2H, ABLIM1, DHRS7, VTA1, ACTN1, TNF, MRPL23, ZYX, NELFE, GPR183, SCAMP2, PTGER4, TRIM28, SH3YL1, TMF1, GOLGA8A, TPP2, RTCA, OSTF1, DYRK2, PRR13, H4C3, YPEL2, SLC4A10, MAPK1IP1L, ADAM8, PTPN7, MACROH2A1, TMEM203, ABCG1, PTTG1IP, SMAP1, SPPL2A, IFI16, CMTM8, MRPL32, NME2, ACIN1, ARHGEF1, YIPF3, RAB33A, MAL, ANKRD11, PHF1, PRKD3, AFTPH, SRSF4, SEC24D, ZNF160, METTL21A, NELFA, WDR45B, YEATS2, HOOK3, FAAH2, ARHGAP15, DAD1, RAMAC, ICAM3, MVP, BABAM2, RARA, GPN3, KDM3A, ALKBH7, ILKAP, ALDOC, SF3B1, DGUOK, FAM162A, PPP1R35, BRAF, ETFB, HNRNPDL, NINJ1, UGCG, MAP2K1, VAMP2, IFNAR1, GYPC, RAD21, KXD1, HSPD1, DNAJB9, CTNNB1, DENND4A, MAPKAPK2, TMCO1, FNTA, DNTTIP1, TGFB1, DHRS3, SIAH2, FLNB, CRYBG1, KCMF1, PRPF31, PNP, GTF2B, GSPT1, SMAD2, SPEN, TBC1D10A, NUP98, PDCD4, VPS37A, LRRFIP2, TCEA1, RSF1, CDK9, FLII, YIF1B, STX5, CHST12, CAPN2, DCAF7, HERC1, ARFGEF1, SND1, GCC2, BIRC3, RNF138, PJA2, TOP1, GORASP2, RYK, POLD2, DHX29, RBM33, SLU7, FYB1, WBP2, ARMCX6, DHPS, ZSWIM7, CCDC28A, UTP18, NR3C1, HMGA1, LY6E, NICOL1, RTN3, RNF7, EGR1, STXBP3, PLIN2, SARS1, PPP3R1, MARCHF7, WDR33, PLPP5, DAZAP1, KDELR2, TBC1D17, MBD2, PTBP1, USP8, ARHGAP45, WHAMM, MZT2A, POLR2E, BRI3, RBM6, ACAP2, STARD3, S100A4, DHX36, H2AZ1, SERINC1, SARNP, ABT1, SEC61G, CD81, HBP1, PQBP1, ZCCHC8, RNPEPL1, ACTR1B, KDM6B, NPEPPS, SSH2, N4BP3, RB1CC1, ZNF146, WDR48, TAB2, ZBTB24, CAMK4, PIGS, FAM216A, HM13, OTULINL, KRAS, IARS1, DOCK8, REX1BD, CANX, NOP10, APBB1, GCHFR, PKN1, P4HB, PDK1, SNX5, SS18, NKG7, PCIF1, SNRK, FNDC3A, NUP153, LIMD2, N4BP1, UBR5, CCR7, SMCHD1, MARK3, PRRC1, RTF1, PHAX, MGAT1, FBXO34, NRBF2, TIMCC, NFU1, SRSF11, SNU13, NAA38, SUMO1, API5, VEGFA, IER5L, WAC, CISD2, ANKLE2, MAPK8IP3, PHC3, MAGED2, SPTBN1, DCTN6, SF3A1, PHF3, NDUFA3, OCIAD2, TMEM167B, S100A6, MAP3K1, CAPN7, CNPPD1, SURF2, HCFC1R1, CDC40, CAPNS1, BZW1, TOMM70, DNAJC2, BOD1L1, DYRK4, ECD, AGPAT5, PSMD3, PHF11, P4HA1, NUP62, SOD2, RAD23B, DUSP1, USP12, VPS26C, ARFGAP3, NBR1, PSD4, DEK, NCK2, TMEM238, LMO4, SLC16A3, ZNF384, C1orf50, BICDL1, BCL3, JOSD1, TOP2B, RAP1A, CYFIP2, BET1L, ZNF395, PIK3R5, RAB6A, NSFL1C, RB1, TACC1, BAZ2A, TMEM243, ADGRE5, TMOD3, CDC42SE2, PLAC8, TCF7, CLK1, C11orf68, TARS1, FKBP5, ISCA1, DARS1, CRTC2, SIKE1, USP10, CASC3, RICTOR, ETS1, SRP54, ILF3, ATP5MK, SFPQ, CBX3, GADD45A, MMP24OS, SYVN1, RPA3, TAF9, TCF12, USP20, GLG1, RPS6KB2, RASSF5, RMND5A, STIP1, PPP1R10, WDFY2, CTSC, EIF2S2, USP22, PIM2, EVI2A, MTHFD1L, JAK1, VEZT, MFSD12, PNPLA8, GTPBP10, PSMD6, RASSF7, SURF4, IGBP1, POLB, YWHAE, PDK3, PGM1, LMAN1, RASA3, PAK2, SLAIN2, PSMA6, U2AF1L4, HK1, ALG2, UBE2D3, CFDP1, APBB1IP, WTAP, PYHIN1, N4BP2L1, SLC25A36, TMEM165, DNAJC7, MAD1L1, SAFB, GABPB1, MT1X, CTDNEP1, EIF4H, ELL2, MARCHF6, SELENOW, SBNO2, PKM, EXOSC7, MRFAP1, USO1, MAP4K4, MRPL42, DEXI, TRPC4AP, KDM4C, YY1AP1, NIPAL3, RETREG2, ZNF638, PNRC2, SLC2A4RG, OSTM1, KBTBD2, CSRNP1, EXOSC8, GLRX5, CDC34, MGAT4B, BBC3, GOSR1, RNF166, MT-ND2, DRAM2, TGIF2, RAB11B, JARID2, DDX6, GNAI2, RNF19A, CHD3, ZC3H15, ALOX5AP, LDLRAP1, ESCO1, NGDN, NXT1, MRPS6, MTRFR, ELP2, MRPL2, CCNT2, TOMM20, MAF, COIL, YARS1, CAMK1D, CFL1, ANP32A, SRPK1, GOLPH3, CTSW, PARP6, IKZF1, TLK1, GGA2, SYF2, CMTM7, ESYT2, PPP4C, PRDM2, CD40LG, GRK6, NECAP2, NOB1, HSPA4, NIPBL, LDHB, G3BP2, ID3, CHMP4B, DDX27, PPM1G, SYNGR2, SIK3, RNF114, CAB39, SLFN12L, GNAS, ADIPOR1, SDCBP, DUSP12, RBPJ, NDUFB1, GPBP1L1, RHOG, ADAR, CYLD, MRPL14, AARS1, IFI6, HK2, NOL7, ATP5ME, AUTS2, MIA3, DNAJA1, SLC5A3, RLF, UBE2K, ZFAND6, SYTL3, PUM1, HDAC7, BST2, RSBN1L, RBM17, TCP1, SPINT2, RAB11A, AGTPBP1, STT3B, SIRAL2, HSPA8, TRPT1, DDX3Y, AFF1, NFATC1, RGS10, SRP72, H3C4, SUZ12, CD8A, CLK4, FOSL2, APPL1, NTMT1, GYG1, TMPO, IP6K1, KPNA2, PPP1CA, CREM, BRWD1, EXOSC1, RAB8B, GPS2, ETHE1, RAB22A, ATXN2L, AAMP, RILPL2, FKBP4, CCT8, STAT5B, TRAM1, SAMSN1, UIMC1, TBC1D15, EIF2A, BUB3, OSER1, SNX2, MGST3, CALCOCO2, H1-10, EGLN1, ATG3, HUWE1, TCAF2, RELA, VEGFB, HNRNPH2, PTP4A2, RRP36, UBE2M, EI24, RGS1, SELENOK, UBA2, ZNRF1, MDH1, TPR, GIMAP1, USP36, RAB24, LDB1, TAX1BP1, NR1H2, MORC3, PPP2R5A, FAM89B, CPNE1, KDM1A, MOGS, PDS5A, STMN1, KDM4B, TAGLN2, PRCC
